Paper: PMC5733494
Gene lists read by software from the paper's tables and supplementary files (Rummagene). Names were converted to human gene symbols, whatever the organism studied; row order is not kept.

Column: supp_gad.301184.117_Supplemental_data_Croci.xlsx-Myc_signature-Myc_target_gene_signature_Ji_et_al_PLoS_One_2011_6_e26057
Caption: Supplemental Material
Genes (43): ABCE1, ANAPC1, APEX1, CCDC47, CCT3, CYP27B1, DDX21, DHX9, DKC1, DTL, FAM216A, FBL, G3BP1, GART, GNL3, HNRNPDL, HSP90AB1, ILF3, METTL1, NOL11, NOL6, NOLC1, NOP58, PAICS, PELP1, PES1, PINX1, POLE3, POLR1B, RIOK2, SDAD1, SERBP1, SLIRP, SMARCC1, SRM, SUPT16H, SURF6, TSR1, WDR3, WDR74, WDR75, YWHAG, ZWILCH

Column: supp_gad.301184.117_Supplemental_data_Croci.xlsx-YAPTAZ_signature-YAP_TAZ_gene_signature_from_Zanconato_et_Al_2015
Caption: Supplemental Material
Genes (377): ABHD10, ACAT2, ADAMTS16, ADAMTS6, ADRB2, AFAP1L1, AFG2B, AIMP2, AIRIM, AJUBA, AKAP12, AMOTL2, ANKRD1, ANKRD33B, ANXA3, ARSJ, ASAP1, ASB1, ATAD2, ATG3, AXL, B3GALNT2, BANF1, BASP1, BCAT1, BCS1L, BMAL2, BOD1, BTBD10, BUB1B, C1QBP, C4BPB, C9orf40, CCDC137, CCDC15, CCDC85C, CCN1, CCN2, CCNA2, CDC25A, CDC42EP3, CDC6, CDCA4, CDCA5, CDCA8, CDH4, CENPF, CENPL, CENPV, CEP152, CEP290, CEP55, CEP57, CEP57L1, CHUK, CILK1, CIP2A, CKAP2L, CMIP, CNIH1, CNOT9, COL12A1, CORO1C, CRIM1, CRY1, CSE1L, CSKMT, CSPP1, CTNNAL1, CUTC, CYC1, CYP20A1, DARS2, DDAH1, DDX21, DDX46, DDX47, DDX56, DEK, DIAPH3, DIS3L, DKC1, DKK1, DNAJA3, DNTTIP2, DPH5, DPH7, DTYMK, DUSP14, E2F3, EDN1, EFTUD2, EID2, EIF3D, EIF3J, EIF4EBP1, EIF5A2, ENC1, ERCC6L, ERLIN1, ETS1, ETS2, EXOSC2, F3, FAM89A, FARSA, FGF5, FJX1, FLG, FOSL1, FOXF2, FST, GADD45A, GADD45B, GADD45GIP1, GEMIN4, GINS1, GJA1, GLTP, GNL2, GNL3, GPATCH4, GPN3, GRPEL1, GTPBP4, H3C2, HACD1, HAT1, HAUS4, HBEGF, HNRNPM, HSPA14, HSPA9, HYI, IGFBP3, IL12A, ILF3, IQGAP3, IRAK1, ISG20L2, ITGB2, JADE1, KATNB1, KIF14, KIF18B, KIF20B, KIF23, KIF2C, KLHDC4, KNL1, KNTC1, LARP4, LARP4B, LAYN, LIMA1, LMNB2, LRIG3, LRRC8C, LSG1, LSM3, LZIC, MAD2L1BP, MAGOHB, MALSU1, MAP3K1, MATN2, MCM3, MCM7, MED27, MED30, MEST, METAP2, METTL13, METTL8, MIIP, MRE11, MRM2, MRM3, MRPL18, MRPL21, MRPL24, MRPL46, MRPL52, MRPL9, MRRF, MTA2, MTFP1, MTG1, MTHFD1, MTPAP, MTRFR, MUTYH, MYBL1, MYC, NAA15, NAA25, NASP, NAT10, NCBP2, NDUFAF8, NEDD4L, NEIL2, NEMP1, NEURL1B, NFKB1, NMT2, NOB1, NOC3L, NOL10, NOP14, NOPCHAP1, NPM3, NUCLEOLIN, NUDCD1, NUF2, NUP188, NUP50, NUP85, NUP88, NUP93, NXT1, ODC1, OXNAD1, P3H2, PABPC4, PAK1IP1, PANK2, PAWR, PAXX, PCID2, PDCD5, PHACTR1, PHTF2, PKN3, PKP4, PLAU, PNPT1, POC1A, POLA2, POLE3, POLH, POLR1A, POLR1C, PPIF, PPME1, PPRC1, PRELID3A, PRMT1, PRMT5, PRORP, PRPF4, PSMC3IP, PSMG1, PSRC1, PSTPIP2, PTGER2, PTPN2, PTRH2, PTX3, RAB11FIP1, RABGEF1, RAD18, RALGPS2, RBL1, RBM22, RBM24, RCAN1, RCC1, RHEB, RND3, RPF2, RPL27A, RPL3, RPP40, RPUSD2, RRM2, RRP1B, RRS1, RTN4IP1, RUVBL2, SAMD4A, SART3, SEH1L, SEPTIN11, SERPINE1, SERTAD2, SERTAD4, SET, SF3A3, SF3B3, SFXN4, SGO1, SHMT2, SLC1A5, SLC25A32, SLC35F3, SLC41A1, SLF1, SMC3, SMTN, SNAI2, SNAPC1, SNRPD2, SNRPF, SOAT1, SOCS2, SRBD1, SRRD, SRSF2, SRSF3, SSR3, SUV39H2, TAF5L, TBC1D2, TBC1D31, TBC1D4, TBCE, TCOF1, TCP1, TDP1, TEAD4, TENT5B, THG1L, THOC1, THOC6, TIMELESS, TIMM10, TIMM8A, TK1, TLCD3A, TMEM106C, TMEM200B, TMEM201, TMEM209, TMEM267, TNFRSF12A, TOE1, TOP2A, TRA2B, TRDMT1, TRIM14, TRIP6, TRMT1, TRMT5, TROAP, TSEN2, TTI1, TUBB, TUBB6, TUBG1, U2AF1, UBE2E2, UBE2G2, UBR4, UCK2, UQCC3, URB2, USP36, USP43, USP44, UTP15, UTP20, WDR74, WSB2, WTIP, WWC1, WWC2, XPO5, XPO6, XTBD1, YOD1, ZCCHC8, ZMYND19, ZNF804A, ZNHIT6, ZPR1, ZWILCH
